Gene lists read by software from the paper's tables and supplementary files (Rummagene). Names were converted to human gene symbols, whatever the organism studied; row order is not kept.

Genes (15): ANXA1, BIRC5, CCNB2, CENPF, DLGAP5, FPR2, GNG11, HMMR, KIF20A, MELK, NMU, NUSAP1, TOP2A, TPX2, UBE2C
Column: cmar-10-4287.nxml--Gene
Caption: CCNB2, NMU, ANXA1, FPR2, KIF20A, MELK, NUSAP1, DLGAP5, CENPF, BIRC5, TOP2A, TPX2, and HMMR (**Table 2**)  The hub genes that had a degree >20 in PPI networkGNG11UBE2CCCNB2NMUANXA1FPR2KIF20AMELKNUSAP1DLGAP5CENPFBIRC5TOP2ATPX2HMMR

Paper: PMC6183654
